Paper: PMC9228667
Gene lists read by software from the paper's tables and supplementary files (Rummagene). Names were converted to human gene symbols, whatever the organism studied; row order is not kept.

Column: pharmaceutics-14-01234.nxml--Transporter
Caption: [229]. Furthermore, OCT2–3 has been identified in neurons and OCT2 in microglia and astrocytes (**Table 6**)  Tissue distribution, substrates, inhibitors, and expression/function modulators of OCT1–3, OCTN1–2, and OAT1–3SLC22A1SLC22A2SLC22A3SLC22A4SLC22A5SLC22A6SLC22A8
Genes (5): SLCO2A1, SLCO1C1, SLCO2B1, SLCO3A1, SLCO1A2
